Paper: PMC11063905 (part 11 of 15)
Gene lists read by software from the paper's tables and supplementary files (Rummagene). Names were converted to human gene symbols, whatever the organism studied; row order is not kept.

Column: mmc2.xlsx-Table_S41-LumB
Genes (571): NOS1, ACTN1, GRB2, CPE, CTSG, LRP2, HSD3B1, ALDH1B1, HMGCS2, BMP2, USP25, CUBN, UGT1A6, MMP2, CSN1S1, PLAUR, CRYAB, ACTN2, PIGR, SPTB, VIPR2, CTSE, FBLN2, EIF4B, WNT6, EPHA7, RGS6, VIM, CTNNB1, EEF1A1, MYC, COL1A2, TRIM28, FGFBP1, CYP2C8, LCLAT1, HPD, MEOX1, INS-IGF2, AR, CYP19A1, FOS, CXCL13, MYL3, CCND1, LTF, MAD2L1BP, CSNK2B, CXCL5, IGFBP1, DSE, SLPI, PNMT, PRAME, MLXIPL, PRMT3, ALB, ANXA6, CAPN6, LAMB3, PTGFR, MAOA, ESRRG, TRIM63, PLSCR1, PRL, MET, LPA, GHRL, IRAK1, MAPK1, FYN, GRIN2A, GC, ACTN3, CAMK2G, NPY2R, MMP9, ADRA2A, ACVR1, APOB, APP, PLAU, CSN2, CALML3, NOTCH1, CAV1, LAMA3, TACR1, COL17A1, UBC, MYL7, PPARA, PINX1, ACVR1C, NEB, AGTR2, RBP4, KRT1, CYP3A43, LACRT, SPI1, CYP4A11, NR0B1, ACACB, NTRK3, CALM1, GAST, HTR2A, IRS4, GFAP, PIK3C2G, PI3, UBE2I, UGT2B15, CRP, PLIN1, SSX2, SYT4, PTGS2, INSR, MAPK10, ARC, PDZK1IP1, NCAN, RYR1, FZD6, SELL, CCL28, CAV3, SPARC, GSTP1, HBB, PFDN1, HP, NPY5R, KCNC1, NCAM1, ATP2B2, UGT1A7, CSNK2A1, ADRB1, NAP1L5, SAA1, KRT15, CES1, KCNC2, COL9A1, PTPN1, BLK, TPM1, GHRH, STAT6, ADRB3, DLK1, WNT1, FLNA, WIF1, NPY1R, PCSK2, PTGDS, CP, PSMA6, LIPG, MAPK8, CCK, JUND, CARM1, GSTM3, SFRP1, GATA2, MAPK4, CFTR, LAMC3, PPP1R1B, CYP2C19, MYL2, SMYD1, MAFK, EREG, IGFBP3, GSTM2, RPS6KL1, KRT5, GSTM4, GRP, COL2A1, PLCG2, SGCG, ITGA6, CYP3A4, DES, SLC27A6, INHBB, PNOC, GPRASP2, MYH2, GREM2, MAOB, DDC, TNF, CSRP3, EDN3, KPNB1, FPR1, HDAC2, CYP1A1, ALDH9A1, COL4A3, OXT, NMUR1, GIPC1, PENK, TSG101, LEPR, PEX5, MCHR1, FGF2, STAT3, APCS, KCNA4, SHC4, NID1, AHSG, TACR2, CKM, PLCB1, OXTR, FGR, KRT17, APOA1, ALOX12, ADORA1, BDNF, FN1, IVL, ACE2, GRK5, KRT6B, ADCY2, GNAI2, SCNN1G, PPP3R1, FOXA3, C7, DSP, CEP72, SPTAN1, KRT18, THBS1, NCOR2, PROK1, ALDH1A3, UGT2B7, CCL21, SOAT2, NKX2-5, NIF3L1, SELP, AGTR1, KCNIP2, UTS2R, ALOX12B, AMBP, PLEKHA5, MYBPC1, FLNC, CDK4, LRP1, IGSF1, C4BPA, FZD9, MMRN1, MYBPC3, ELF5, SSTR1, FGB, ALDOC, FBXO2, ADCY1, ADCY5, HNF4A, SHC2, KLK3, CEBPB, POMC, BBOX1, SDC1, ADCY8, PDE3B, AMPD1, CDH10, TTN, PTGDR2, CYP2B6, GPRASP1, PLCB3, ADCYAP1, NGFR, JUN, CD14, CLU, KRT14, VCAM1, LHCGR, MASP1, COL4A4, SPRY2, TRMT11, FGF7, IQGAP1, S100B, SMAD9, DSC3, ADRB2, SERPINB2, GSTM5, KHDRBS2, CD40, CYP3A7, PPP1R9A, EGF, DRD2, ACTG1, NGF, MDFI, CEP70, CALM3, ALDOB, DCN, S100A1, LRP1B, ERBB4, S100A10, MLN, L1CAM, GSTZ1, LIPE, GRIA4, AKT1, ITGB4, GNA15, DEFB1, PPBP, TERF2IP, COL4A6, CRYAA, KCNK3, NRAP, CETP, NEK6, ATP6V0A4, TCAP, TAT, NR3C1, CYP2A6, FOXA1, ZBTB16, CCL14, ARNT, GPRIN2, YWHAQ, PRKAA2, GSTA1, IL1B, TFAP2B, AQP4, SPIB, PTN, TNNI2, SNUPN, CTCF, CALML5, P2RY13, DSG1, CREBBP, UHMK1, SMAD3, PROKR1, RPS6KA6, XCR1, PLCB4, HSP90AA1, CCR7, GLP1R, CDH2, SUMO1, CNTN2, CCND3, MMP7, DLG2, MYOZ2, CCL19, EDN1, FGG, S100A2, NRXN1, CANX, PLCG1, MDK, CHD3, CD44, FGF1, CITED4, ALOX15B, PLA2G2A, TRPV6, GNAO1, DKK1, ANKRD1, GOT1, CD79A, TIMP1, TTR, NTS, NEK10, LEP, IL6, DLG4, KCNQ2, ADIPOQ, STX4, CALM2, PPARG, CXCR2, BMP5, GRIK3, UGT2B4, LUC7L2, EDNRA, MGST1, PTHLH, PTEN, LAMC2, LCN2, TF, MYLK, LRP6, DGAT2, GRN, CXCL2, SOX9, MYOC, CYP2E1, RPS6KA2, LBP, KRT19, SOSTDC1, DUSP22, PCM1, ITGAM, ACTB, CHRM1, MYOZ1, MAX, SERPINC1, CCR6, SLC27A5, ANKS1B, CSNK1G1, DSG3, ALDH3B2, GHSR, CA2, HSD17B2, FCER2, ARRB1, SRF, PTPN6, BCAN, CITED1, NHERF2, F13A1, GSTA3, ALDH3A1, KLK2, SELE, MBNL3, ADH1B, SOX8, TNC, HAP1, EGFR, FABP4, COL4A2, PRKCA, CR2, FHL1, GPD1, DST, SPEG, KRT6A, GPX2, DLGAP1, UGT2B28, MS4A1, GRIN2B, SYNM, NOG, GLYAT, TRH, CAMK2B, MC4R, BMPR2, ADH4, NEUROG2, TFRC, PAX5, UBQLN4, AGXT, ACTA1, CMA1, FHL2, WNT11, SETDB1, BMP7, CEL, MIS12, CSN3, SERPINA5, NPY, FOSB, MYF6, SERPING1, NR2F1, FGF10, TRIM29, CA9, TP53, BCL11A, PLA2G3, PTPRZ1, CALCR, EP300, ABI2, NCOA2, IGF1, BMP4, LYN, PKP1, FGA, ADH6, REST, TAC3, LPL, MYOT, FZD1, GCG, CYP1A2, CD36, TAC1, SLC2A4, CBLC, LPAR3, TNNT3, RXRG, PRKACA, MYL1, NTRK2, ROCK1, SP1, APBA2, TRADD, GATM, APC, PICK1, STC2, WNT10B, CDH1, PRKAR1A, EPB41L1

Column: mmc2.xlsx-Table_S42-Basal
Genes (583): CCL7, CCL20, HS3ST6, ACTN2, TYRP1, CLDN6, CDK5R2, KCNJ6, ORM1, SMPX, CTSE, FABP6, S100A8, MYH7, LGALS7, NEURL1, CRNN, AGR2, CWH43, IQGAP3, BIRC5, MMP12, UCN3, DDC, NXPH1, CA9, UGT1A6, SPRR1A, SMR3A, S100A2, PRSS1, CRYBA2, KLK13, SLC5A8, SMR3B, DPP10, RIMS4, S100A7, CCR8, GPR158, MAGEA4, PCDHAC2, CALCA, COL9A1, IGFL3, CDC20, CARD18, PLAC1, MUC6, MYB, GJB2, SMYD1, KRT6A, CSAG1, GLDC, CAPN13, CNTN6, AGR3, KIF14, KPLCE, CKM, CXCL11, CST2, PGLYRP3, FGB, FAM9C, DMP1, SERPINB13, PRG4, STXBP5L, BTN1A1, TG, SIX2, KLK14, MELK, DPYSL5, NTS, LCE1A, LRRC14B, LCT, KRT1, PRAC2, BUB1, RAET1L, KIF18B, CST1, ATP2B3, PPP1R27, LGSN, APOC3, SPMIP5, MCM10, GPR139, CCL11, MAGEB16, FTHL17, WFDC5, FOXN4, GPR26, RRM2, CDH19, SLC30A8, FCRLB, CALML5, CELF3, FGA, A2ML1, OR2I1, HMGCS2, NCAN, TNNI1, CD177, SCGB2A1, HAGHL, CD1A, GNG13, TNNC1, KRT6C, WNT7B, SLC15A1, FSTL5, VMO1, HOXB13, CR2, STRA8, TAGLN3, GABRQ, GATA4, NKAIN1, PLG, SPOCD1, GRB7, CHRND, LY6D, CAMP, CPB2, SLC26A9, CXCL10, LY6H, SACK1D, OTX1, LCE1C, UPK1B, SLC24A2, GNG4, CGA, TNNT1, IVL, MISP, TCL1A, BMPR1B, KLHL38, GJB3, BPIFB1, HTR3A, SLC6A4, IP6K3, LMOD3, MYBPH, UGT2B4, KREMEN2, SOX11, UMOD, ATP2A1, UNC13A, UBE2C, TUNAR, KRT17, TEX15, RDM1, NELL1, KRT83, PPP2R2C, AKR1B15, FDCSP, FOXL2NB, DKK1, PSAPL1, TAT, COL11A1, SERPINA12, SPP1, MYBL2, SIX3, C11orf86, FOXJ1, PCDH8, SERPINB7, UGT2B17, CYP24A1, NCCRP1, MMP13, KRT86, LRTM2, NAT2, LHX9, MAGEA12, OTOG, CEL, PCSK2, E2F7, VCX3A, POU4F1, ASCL1, CXCL9, CKAP2L, ART3, PBK, XKR7, STRA6, CNTNAP2, TMPRSS11E, TNR, ADAMDEC1, AOC1, SERPINC1, SRD5A2, LEMD1, ZFP57, PRR36, KPRP, E2F8, ROS1, UBD, GRID2, CADPS, ONECUT2, B4GALNT2, CCDC60, S100G, MYL11, PCSK1, ESCO2, SYT13, CACNG1, MAGEC2, COX7B2, SERPINB3, SLC6A15, GABRA1, ABCA12, DEPDC1, TUBB4A, PGLYRP4, CLEC4D, B3GALT5, LHX2, DES, STAR, KCNG1, UHRF1, ORM2, MAGEA8, ZBED6, INSM1, MAGEA6, NPW, TRH, SBSN, UGT2B7, GAL3ST2, PSORS1C2, GABRG2, LBP, CACNG6, COL1A1, LBX1, CHRNA9, TBX10, PTPRN, MYLK2, ACAN, BRINP3, PDIA2, DQX1, CAPSL, MYT1, GSDMA, HAO2, CST4, CTHRC1, SPRR2A, TRIML2, ASB5, COL17A1, HMGA2, COL2A1, CXCL13, CACNA1B, SFRP5, NTSR2, SYTL5, CYP19A1, ULBP1, KIF1A, GDNF, PROKR2, PITX1, BEST3, TCHHL1, MUC21, LAMP5, FGG, UNC80, KRT81, BARX1, CT83, COL10A1, TFF1, ADAMTS14, NLRP7, NRAP, SCGB1A1, TCF24, GABRA3, GJB6, HORMAD1, NKX2-5, TMPRSS11D, C2CD4A, PAGE2B, EPYC, CST9, GAD1, TFR2, CDHR1, SCGB3A2, IGLL1, MAGEA10, DCD, CSN3, SCG2, UGT1A7, FSD1, FGL1, GNGT1, SERPINB4, LY6K, WT1, LCE1B, C8B, FCGR3B, NMU, PLA2G2A, NDST4, FMR1NB, GP2, KRT4, SPRR1B, FLG2, CSN2, CASP14, RPL3L, PCDHA11, MSMB, IBSP, HAPLN1, BPIFB4, ANKRD2, FBP2, NOTUM, SIM1, CLEC5A, KRT31, FAM135B, ZPLD1, SSX1, RLBP1, C1orf94, KRT34, CHRNA6, EPGN, GLRA3, MAGEB2, IGF2BP1, TRIM67, FNDC1, FOXG1, SLC1A6, EXO1, IFITM5, ACTA1, SP9, CRISP3, RHCG, FUT3, KRT2, NEK2, MMP9, IRS4, TTR, FOXA1, MAEL, C1orf105, SCGB1D2, CEACAM6, LRRC15, IGSF1, FGF5, IGF2BP3, LRP2, SFTPB, CTAG2, KRTDAP, SULT1E1, PIP, COX6A2, PRSS33, KLHDC7B, NKX2-1, EPHA8, VIL1, HCN4, OLIG1, KRT75, KIF20A, TH, ZPBP2, C6orf15, RTBDN, CRCT1, CSRP3, PAGE2, FN1, MAGEA1, POU3F2, GATA5, TEX19, TRPM8, SPINK1, NIPAL4, SPSB4, INA, ACTL8, ATP6V0D2, ERVV-2, CNGA2, LYPD8, ATP1A3, KLRG2, SCN1A, TLX1, MAGEA3, CCKBR, GABBR2, TBX20, ACY3, TBR1, XIRP1, DNAH11, CACNA1S, SPRR2E, BEX1, SCEL, GABRA5, CXCL17, MUC2, AKR1B10, PCSK1N, CA6, ANLN, MYBPC2, NR2E1, MB, TOP2A, MAGEC1, PSG4, OLFM3, CARTPT, DSC3, SERPINA11, PRAME, PAGE5, SLN, IL11, ALPI, HSPB3, IL20, HMX2, CYP17A1, KLK11, SCGB3A1, MUC5AC, CPNE7, CDH15, ACTN3, SMIM22, SLC36A2, SCG3, MYPN, ABCA13, PRR11, FSD2, CTNNA2, LIPG, CDH10, SPDYC, KISS1R, EEF1A2, SLC34A2, PLA2G4E, S100P, LGALS7B, LALBA, KCNF1, FIBCD1, ELAVL3, LIPF, PIGR, MT1H, FABP7, OPRK1, ZFP42, MKI67, RTP3, CHRNA1, APOA1, F2RL2, GTSF1, ANKRD1, PAX7, CHGA, PCDH10, PRR15L, COL11A2, VGF, CPB1, CLDN2, MEPE, ECEL1, SACK1C, RHBG, MMP10, GRM4, MYO18B, MS4A8, TRIM72, TNNI2, CEACAM5, SCGB2A2, ISG15, EPO, NPTX2, TNFSF11, CRP, MAGEA11, DLX5, PVALB, COMP, EREG, IL17REL, MSLN, SLURP1, PNLIPRP3, KLK12, MOG, LCE1F, PAX1, S100A7A, KCNC1, PRSS56, UNC5D, CLDN3, MKRN3, LGR5, NKX2-2, TLX3, MYBPC1, SLC22A31, MS4A15, KRT13, TRPA1, HOXC12, MAG, SPRR2D, RFX4, AMTN, VSTM2A, TMPRSS4, VRTN, KRT77, PXDNL, PNMA5

Column: mmc2.xlsx-Table_S42-Her2
Genes (400): MAGEA6, KLHDC7B, RRM2, LRRC31, SULT1B1, XIRP1, CADPS, AKR1B10, PAX1, HAPLN1, HTR1D, ROBO2, SYT13, TCL1B, ZNF695, DMRTC2, RTBDN, HOXC12, CCDC60, BRINP3, CYP4F8, SLC15A1, CAMK2A, DLX2, BPIFB4, TLX1, FAM9C, ZP2, NRAP, SSX1, MYBL2, B4GALNT2, CCL18, IYD, SERPINB7, DLX5, CNGA3, MAGEA1, CEACAM5, S100A9, CASP14, SCG2, UNC5A, S100G, ASPN, CLDN9, CHRNA1, TUBB3, SHH, NEU4, GRM4, CELF3, SULT1E1, TPSAB1, SLC22A31, TRPM5, TNNI1, SDS, MYO18B, HOXC11, TRIM54, KREMEN2, SYCP1, AKR7A3, KCNQ2, PNMT, BMPR1B, MSMB, SLC24A2, OLIG1, PCSK2, KIF1A, ISX, HAO1, LRRC26, CDC20B, MT1H, SLC27A2, ASCL1, ZIC5, SLC12A3, LRTM2, NXPH1, SPOCD1, KRT12, SOHLH1, C2CD4A, CLEC3A, UGT1A6, SLC8A2, SEZ6, NEK2, PLAC1, PLA2G2A, SPP1, NAT2, MYT1, KCNJ3, XKR7, PNLIPRP3, SPINK1, BPIFB6, UGT1A7, S100A8, HORMAD1, AMTN, MUC2, GATA4, DNASE2B, EYA4, EPO, FGB, AOC1, CGA, EREG, CRISP3, PADI3, GNAT3, SP5, SFTPA2, PSORS1C2, COMP, ANKRD1, NOTUM, WNT7A, PVALB, INA, GDNF, MAGEC1, UBE2C, GABRA5, NTNG1, CA9, ORM1, ABCC12, S100A7A, ADAMTS14, GNG3, CRYBA2, KCNJ6, CNTNAP2, MUC21, CAPSL, KRT24, CIMIP1, TRPA1, KLHDC7A, MUC5AC, OLFM3, CACNA1S, MYADML2, TBX10, SOX11, BPIFB1, KLK4, CLVS2, PCSK1N, SLITRK1, CCL11, SLC28A2, IBSP, CYP26A1, CDH2, UGT2B28, FAM135B, ACAN, TFF1, MAGEA3, ADAM2, COL10A1, MSLN, HSD3B1, MNX1, MYBPC2, NCAN, ACTL6B, AQP9, GRM8, POTEC, MAGEA8, VMO1, AKR1B15, KIF4A, SCD, PRAME, MUC6, GJB2, CEL, MYBPC1, TCAP, ACTA1, CT45A1, TGM3, CST1, CST4, ORM2, OTX1, CXCL11, IQGAP3, VCX3A, MMP10, MMP13, DCAF4L2, ANKRD30A, ALOX15B, NPW, HP, TEX19, MYLK2, PGC, COL1A1, CLDN6, FBN2, KCNH6, ACTN2, SPRR1B, IVL, CYP2A7, NMU, TMPRSS11E, PLG, GNG13, SYNDIG1, OTOR, COL26A1, GSTA3, LIN28A, CAPNS2, TNNT1, GAL3ST2, CST2, APOF, DLX1, CST5, MAGEA4, SBSN, CSAG1, CYP19A1, CDK5R2, TMEM92, MAGEA12, MS4A2, SP7, UGT2B11, FGG, TBX20, NDST4, LACRT, CAMP, FGL1, SPDYC, HOXB13, MS4A8, ATP6V0D2, CXCL8, CXCL10, AICDA, TYRP1, PAGE2, ADAMDEC1, CALML5, SPIB, MMP3, IDO1, CP, SCGB2A1, EPYC, SPRR1A, GAD1, BPIFA2, AADAC, MB, TPSD1, CTSE, NPTX2, LIX1, MAGEB2, FBP2, FNDC1, LGI1, SLC6A4, KRT6A, BARX1, FIBCD1, CHRNA6, LRRC15, PAGE5, KLK12, F2, CXCL13, DPYSL5, GABRQ, SYT5, CEACAM6, NKAIN1, NKX2-2, KRT20, CHRNA9, SLC30A8, RAD21L1, WT1, IL33R, HAGHL, MYL11, ZFP57, ZPLD1, APOH, GABRD, ACTL8, DDX3Y, E2F8, CD1A, TUBA3E, IFITM5, MUC19, SLC1A6, CMKLR2, GATA5, PAX7, TOP2A, PTPRN, S100P, FOXJ1, PCSK1, ZFP42, BPIFB2, TFF3, TTR, TRIM67, ELFN2, INSM1, ISG15, FABP6, ASB15, ECEL1, USH1C, COL11A1, HS6ST3, TRIM72, BIRC5, C1orf105, MS4A15, TNFSF11, PITX1, UMODL1, C8B, GHRH, SOX2, SULT1C2, CACNG6, ROS1, GP2, ABCA13, MMP9, MAEL, KISS1, SLC5A8, EGFL6, MEPE, HTR3A, S100A7, KRT31, KRT2, GPR26, CBLN2, CNGA2, EDDM3B, GABRA3, IGF2BP1, PIP, EEF1A2, GJB6, VSTM2A, MYPN, CRISP1, KRT75, CD177, CPLX2, VGF, NKX2-5, ZIC2, TCL1A, LHX2, MMP12, DMP1, CTAG2, CDH7, TMPRSS4, KIF18B, VIL1, TMEM145, CPB1, SYNPO2L, CXCL9, MAGEC2, CLPSL1, KISS1R, CACNG1, KRT4, CPA3

Column: mmc2.xlsx-Table_S42-LumA
Genes (1149): LACRT, MYO18B, CYP2B6, SCGN, CST9, MISP, CATSPER1, HTR1D, CYP4Z1, PAX5, CDSN, CAMP, FGF5, KRT19, ZG16B, SPSB4, NKX2-5, NEUROG3, TUBA3C, MYRFL, SLC5A12, ARPP21, CEACAM6, COL10A1, TAS2R30, LMO1, CST5, GADL1, GABRA5, C10orf71, SCGB1A1, MYBPC1, MAGEC1, TPSB2, TGFBR3L, GJB6, OLFM4, GAD1, DSG3, HMGCS2, CCL7, DLX3, CPNE7, HAGHL, PNLIPRP3, CARD18, TFF3, S100A9, WDR38, WNT7A, CLDN9, STMND1, TRPA1, LHFPL4, CRISP3, SAPCD2, CSAG1, LGALS7B, TMEM92, PROK1, BMPR1B, KRT75, UGT2B11, KIF4A, HAO2, SEZ6L, SYPL2, FGFR3, KLK6, GATA5, KCNH1, CEACAM5, NELL1, GIP, PCDH8, TEX19, SULT1C3, ZNF695, FOXJ1, GHRH, BGLAP, SERPINB4, CSN3, ENTPD8, FPR2, CHRNA4, NLRP5, GLYATL3, TMEM179, OTOR, HS3ST6, NMU, CHRNA6, GRPR, KRT77, PPP1R27, CNGA2, CA9, CST1, ZFP57, OR2B6, KLHL1, KRTAP3-3, KIF1A, AMELX, FCAMR, P2RX5, MMP9, KRT18, DCD, CLDN8, SLC1A6, KLHL4, ATP2A1, NKAIN1, GPD1, SRMS, SLC6A4, MS4A8, SLC5A1, FCRLA, SCG3, NOX5, PYY, SST, CILP, MUC2, MT1H, SPINK1, BRINP2, OTOG, CACNG6, IGFBP1, MYOT, GABBR2, SLCO5A1, CPLX2, AICDA, SLC25A48, GABRQ, S100P, IBSP, SDR9C7, CLIC6, CHRNA2, CHRNA1, CALY, PIP, CREB3L3, SOWAHA, NBPF4, FGL1, ZNF804A, S100G, GJB1, FOXI1, SMIM22, ZP2, MAGEA1, KRT6A, IP6K3, GTSF1, NOTUM, MYL3, TMEM125, GNGT1, MGAM, LYPD8, DEPDC1, RHOV, NKX6-1, GRB7, DES, RBP4, FBP2, SPOCK3, PRR11, AQP5, GATA4, IFITM5, F2RL2, TUNAR, TDRD9, AXDND1, PCSK2, DMP1, XDH, PLA2G3, SEZ6, FAM216B, POU4F3, PLEKHS1, FOXA3, CRABP1, FN1, CAPSL, LCN2, PTPRN, LRRC53, HRH3, ATP6V0D2, HCRTR2, EGFL6, SCGB2A1, KRTDAP, RIIAD1, TECRL, ANKRD2, XIRP2, CA10, IQGAP3, CMKLR2, GPR26, MUC6, ADIPOQ, ACTL8, PGLYRP4, TMEM132E, LPO, KRT24, SLC16A6, MKX, ZDHHC22, GDF9, TMEM151A, SP7, HCN2, IGFL1, CST4, SLITRK3, CTSE, FAM135B, CDHR5, HPGD, ISX, CD70, ERMN, NXPH2, FOXL2NB, NLRP2, MYF6, FAM25A, HES2, CBLN2, LHFPL5, NEURL1, TPH1, OR51E2, SLITRK6, MAGEA12, TBX10, PNMT, FNDC1, EPHA10, SLIT1, FAM171A2, ABCC12, KLK4, EVX1, F7, MAGEA4, UHRF1, CRCT1, POU5F2, PAEP, TBX20, CT83, FIBCD1, DDC, KLHL41, SPIB, AADAC, APOA1, SCUBE3, KRT15, DEFB132, NRAP, SLN, MS4A15, DPEP1, FGB, AIM2, TMPRSS4, SPRR2E, MAGEB16, OLIG1, NUF2, KCNC1, KLHDC8A, B3GALT5, SAMD14, KCNJ3, POTEJ, DLX2, PPP1R1B, POTEC, CARTPT, STXBP5L, SLC24A2, BIK, ORM1, TMPRSS2, RIMS4, ST18, HEPHL1, CPB1, TMEM63C, ESPN, PRR15, KRT23, TUBA3E, LEP, CGN, KRT12, NEFH, SYT1, TDRD1, NETO1, NEIL3, ATP12A, SLC34A2, HOXC13, KCNQ2, CRNN, MUC15, VGLL2, SLC18A1, SORCS3, HOXC12, CXCL9, TTN, CASP14, SACK1B, SLC5A8, TMPRSS6, KIF18B, VMO1, ONECUT2, CXCL13, KRT81, ZFP42, JAKMIP1, GNG4, AMY2A, NEFL, SMKR1, MMP3, GAL3ST2, CHRND, CSN2, CPB2, PMP2, CASQ1, WFDC5, KLK5, EPYC, ALDH3B2, MAGEA10, MYL11, NPY1R, TAT, KCNH6, AP1M2, PLA2G2D, IL4I1, MYOG, COL11A1, C14orf180, CEL, KCNJ10, CPA3, ERVV-2, CACNA1E, CYP19A1, CRYBA2, ZBED2, LGALS9C, ASIC2, S100A14, ATP1B4, SLITRK1, CRISP1, CLPSL1, ACVR1C, SYNGR4, AKAP14, CHST8, ABCA12, SLC26A3, LALBA, LEFTY1, GGT6, KRT20, OR2I1, ADAMTS4, NXPH1, RRM2, KCNC2, NPFFR2, LRTM2, CAMK2A, EPO, CLVS2, HAPLN1, SPTSSB, RTBDN, DMRTC2, NCAN, CEACAM7, HS3ST5, TM4SF19, HMGA2, TDRD12, SAMD11, ERBB3, TTC6, ADAMTS14, ALOX15B, PI15, GABRA1, TMT1B, TFAP2B, FAM177B, LRRC15, CD177, SERPINB3, AKR1B15, NDST4, RET, CSRP3, CLDN3, ITIH6, SNTN, CYP2A7, VGF, STAC2, EDN2, MMP10, BNIPL, BPIFB1, ASB15, NEU4, SPRR1B, CWH43, KCNE4, AURKB, SIK1, ADAMDEC1, CABP7, SCN1A, SHH, MAGEA6, VSTM2A, CSN1S1, SYT5, NTNG1, VAT1L, MYT1, S100A8, HPCAL4, SCGB1D2, GABRD, SIX2, FABP6, LRFN2, DLX5, IDO1, COL9A1, TNNT1, TRPM5, HAS1, SBSN, ZAN, ANKRD1, FCRLB, TEKT1, CD24, KCNF1, MAP3K19, DRP2, SFTPA1, SLC27A2, INA, SYNDIG1, PSORS1C2, PRG4, DCAF4L2, IVL, TMPRSS3, NPW, GRHL2, HMMR, B4GALNT2, ITGB6, PCOLCE2, TLX1, FOXN4, POU3F2, AMZ1, WNT7B, MYH1, RPS4Y1, FBXO40, TNFRSF9, WNT2, OBP2B, APOBEC2, SERPINA4, DQX1, BPIFB2, TNFSF11, COL2A1, EDDM3B, ERN2, KLK14, KIF12, ALPK2, BPIFB6, NEK2, PRSS1, OPCML, PRSS22, TCAP, UNC5A, PERM1, SERPINA11, KRT86, CLEC4E, PLA2G4F, MCM10, CAPN8, IGF2BP3, UGT1A7, PRAC2, ARMC3, COL1A2, MUC13, CHST1, POU6F2, TCF15, FSTL4, KREMEN2, CEP55, HSD3B1, MSMB, BFSP2, EPN3, MLC1, PVALB, CA2, RGS7, AGR2, GABRA4, STRA8, ASCL1, NME2, MYOM2, MAGEA8, B4GALNT3, COL17A1, SOX2, PCDH10, CD300E, SOST, OLFM3, GJB2, COX6A2, RAMP1, SLC30A8, HSPB7, ZIC3, LOC102723407, MS4A1, NEFM, SYT9, TBC1D3B, GRP, GPR19, UPK1A, ROBO2, FER1L6, KRT14, MYH2, CLDN6, CBLC, SLC7A10, RIPK4, HUS1B, ADCY8, COX7B2, TCF24, ABCB11, LGI3, CXCL11, BRINP3, PRMT8, TCHHL1, KLK13, SORCS1, SPRR2D, MELK, SACK1C, MALRD1, ELF5, FSTL5, ZIC4, ARX, BSPRY, RPL3L, SYTL5, TNNC1, LGALS7, ZIC5, SMYD1, SPMIP5, PITX1, VTCN1, POPDC3, MYL2, INSM1, CGA, NBPF6, KLK12, RAD21L1, NPTX2, SNTG1, LTF, TMPRSS11A, ASB11, FXYD3, C1orf105, UGT3A2, TPSAB1, NTS, TREM1, IGF2BP1, BPIFA2, GLDC, OTX1, ULBP1, C2CD4A, SMCO3, BEX1, PROM2, ACAN, UGT2B17, MAGEA11, SERPINB7, PHF21B, SOX11, TEX15, LIX1, CPN2, ACTN3, CLEC3A, CRP, BARX2, EPCAM, CAMSAP3, OPRD1, BIRC5, MKI67, PGC, G0S2, FREM3, HP, A2ML1, ERVH48-1, EPHA8, MCIDAS, KERA, UNC13A, RAB25, SPDEF, SLC5A5, SLC6A14, DNASE1L2, GPR158, HS6ST3, TPSD1, SULT1C2, UGT2B28, LGALS12, LRRN4, WFDC2, XIRP1, GCM1, ELF3, SDC1, DMRTA2, ACY3, TTC22, SDS, CTNNA2, SIM1, HOXB9, ADAMTS20, SLC5A7, IL20, PRR15L, FGA, MMP8, CIMIP1, CXCL17, SMPX, RBBP8NL, TMPRSS11E, PDIA2, MYPN, HOXB8, AQP9, UBE2C, KRT13, LRRC31, AZU1, MYH7, CIDEA, ADAM2, CCDC60, AMTN, TUBB4A, ENTHD1, ANKRD30A, CACNG1, ARHGAP40, TJP3, MAL2, FGG, CA3, OPRK1, RTP3, AGXT, PNPLA3, UNC80, NKX3-2, KNG1, CACNG4, GDNF, LRP1B, FCGR3B, UNC45B, KRT17, CRB3, CXCL10, SCT, FMR1NB, XKR7, CACNA1B, CDH2, UTY, OLR1, MYBL2, PCSK1N, LMOD2, RGS8, SFTPA2, PBOV1, P2RX2, GNG3, SERPINB2, UPK3A, IGFALS, TRIM54, FUT7, CHRNA9, KDF1, RNF43, DLX1, CKM, MYL1, ECEL1, SERPINC1, SLC19A3, WWC1, SCGB2A2, CST9L, SLC44A4, HAMP, CHST6, TPSG1, SRRM4, GLYAT, KLB, CDH7, AKR1B10, NEB, SLC26A9, ELAVL4, ZIC2, SSX1, C1orf116, TFF1, CAPNS2, F2, MAB21L2, CCL19, ACTN2, PAGE2, APOH, B4GALNT4, MAGEA3, HOXA11, CDK5R2, DDN, PXDNL, SCGB1D4, MSLN, ARHGAP36, FAM111B, KLRG2, TRDN, VWC2L, MARVELD3, CYP2W1, PAX7, ADH7, DCDC2, CYP2J2, GALNT5, ST6GALNAC5, E2F8, TRIM67, KLK11, MYLK2, ELAVL3, ELFN2, SLC13A2, MAEL, VSTM2L, CCL20, LYPD1, PRAME, CCL17, KIF14, ITPKA, GABRG2, ORM2, SLC22A31, STC2, BPIFA1, PLEK2, BLK, SGCG, LY6D, CLSTN2, MB, POTEI, CR2, CLEC4D, AARD, MAGEC2, ATP1A3, FGFR4, PAX1, NLRP7, ALB, KRT6C, CNTNAP2, KRT31, SYT8, GRM4, KLK7, KRT4, TIGIT, SVOP, HES6, CADPS, CAPN9, LGR5, PCSK1, EPGN, CLDN2, SPINK4, HOOK1, TRIM63, TTR, CDC20B, ARHGDIG, ACTA1, LOC102724971, ATP6V0A4, GABRA3, FCER2, OBP2A, SYT4, CALML3, DRD1, CYP26A1, SPINK8, PCP2, LHX2, SERPINA12, LGI1, MUC5AC, WT1, PLIN1, LHX8, SERPINB5, NIPAL4, UMODL1, EMX1, CTHRC1, IGDCC3, MCCD1, ITIH1, LIPH, LRRC26, FLG2, LHX9, TRH, SERPINA1, LAMP5, TNNI1, LDLRAD1, AGR3, GP2, NAT2, CLEC5A, LBX1, CDH15, CIDEC, TNR, ERVFRD-1, HABP2, TMEM145, WFDC6, CHGA, SLC15A1, C6orf15, CYP2A6, CALML5, HSPB3, LRRC14B, TOP2A, HSD3B2, LAD1, TGM3, PTPRH, IGLON5, BARX1, SYT13, MYCN, PLEKHG4B, LRP2, EN1, ISG15, ASPN, HSPA6, CIMIP5, MKRN3, ELAVL2, SPRR2A, NELL2, FOXA1, C6, SCG2, MYBPC2, AGT, KCNJ6, RALYL, PROM1, AMER2, NRSN1, SLC4A4, TNNC2, QRFPR, DNASE2B, ZPLD1, CCNO, SYCP1, LIN28A, RBM24, TUBA3D, SMN2, VIL1, EREG, PLIN4, PRR36, ASB5, UGT2B4, PGLYRP2, BEST3, CACNA1S, RASEF, SHISA7, PLAC1, TCL1A, IL17REL, GLP1R, SYNPO2L, FBN2, ANK1, SLC12A1, NTSR2, SELL, SPDYC, EEF1A2, CD1A, GPR139, MYB, LEFTY2, DPYSL5, MUC21, MMP7, APOB, C2orf72, HTR3A, ABRA, KISS1, SPX, AMER3, PLA2G2A, MEI4, FAM181B, DEGS2, KRT80, PEX5L, CCR8, PIGR, IYD, FGF4, AOC1, KLHDC7B, MPZ, CDH10, LY6H, KISS1R, PRSS8, CCL18, SPAG6, HOXB13, SULT1B1, MUC1, FAM133A, CNGA3, UNC5D, DRC7, SPRR1A, SRD5A2, GNAT3, TMEM215, LGALS9B, SBK1, FDCSP, ILDR1, CAPN13, GSTA3, EIF4E1B, LYPD4, MS4A18, FOXD3, SP9, TCL1B, TMC3, GNG13, FATE1, KRT6B, SFTPB, SLC12A3, PRTN3, TRIM72, ESRP1, KLHDC7A, KLK2, SIX3, KLK3, SCGB3A2, C4BPA, PBK, SLC6A17, SULT1E1, APOC3, CYP4F8, NWD2, PPP2R2C, CHRDL2, LIPG, PAH, IGFL3, KRT8, FOLR3, HORMAD1, HOXD13, KLHL38, NOS1, MEPE, PSAPL1, SACK1E, NKAIN4, SMR3B, KPRP, UGT2B15, IFI6, PLEKHG7, BRDT, GLRA3, COL1A1, CHP2, MRAP, NCCRP1, COXFA4L3, PAX2, TUBB3, COMP, S100A7, NKX2-2, ZNF804B, DNAJC22, CSMD3, PNLIPRP2, MUC19, FOXL2, VCX3A, MMP12, MAG, PPP1R3A, ROS1, KRT5, DPP10, ADAMTS19, NEUROD4, UCHL1, SALL3, LBP, ART3, S100A7A, CST2, MMP13, TFPI2, KRT2, EPPK1, TOX3, HOXC11, KLHL40, CYP24A1, PCSK9, SERPINA9, DHRS9, NR0B1, SERPINA6, CDH1, EGF, CYP2A13, CHGB, CCL11, TYRP1, KRT1, CELF3, DKK1

Column: mmc2.xlsx-Table_S42-LumB
Genes (591): MNX1, FGB, MYH7, CSMD3, GRHL2, CST2, EIF4E1B, SERPINA9, TRIM67, SERPINB7, SLC18A1, BIRC5, BPIFB1, ALDH3B2, ITPKA, ELAVL3, MMP9, APOC3, NTNG1, ADAM2, S100A2, FGL1, CYP26A1, BRINP3, TCAP, MAGEA1, XIRP1, MMP13, CDC20B, SLN, PRR36, NEK2, ADAMDEC1, MAG, LIN28A, ACTA1, NEU4, PADI3, ZIC2, ZIC5, CXCL13, FOXI1, SSX1, KCNH6, S100P, ITIH6, CASP14, GABRA3, SLC24A2, CST1, SNTG1, CRISP1, CYP4Z1, P2RX2, PRR15L, KRT4, SMIM22, CDH15, NRAP, S100A8, SPDEF, ARHGAP40, FAM25A, DLX1, ORM1, SPINK8, TMPRSS6, OVOL1, COX6A2, IFI6, GPX2, TLX1, IVL, MYPN, AGR3, EEF1A2, C2CD4A, SMR3B, XIRP2, LRRC53, SCGB3A2, KCNJ3, ELF3, CGA, BPIFB6, E2F7, PCSK2, CBLN2, LIX1, NKX2-5, CNTNAP2, TYRP1, TMPRSS2, KRT19, CNGA3, AOC1, NEURL1, UGT2B15, SCGN, SVOP, STXBP5L, TROAP, LY6H, CDC25C, UGT2B4, ZFP42, CEP55, AKR1B10, GLYATL3, COMP, RIMS4, CELF3, S100A7, TOP2A, MYL2, UGT2B11, GPR158, BPIFB4, TUBB4A, DCD, MYBL2, LRP2, UGT2B28, MB, INA, SLC15A1, MS4A15, S100G, ARPP21, BMPR1B, ROS1, SIAH3, SSX3, TUBB3, CARTPT, MEPE, PRSS33, MMP10, ELF5, CLEC3A, KLK12, GABRQ, FOXN4, ANKRD1, CYP4F8, LIPK, ELFN2, PRSS8, TMPRSS11E, SIX3, GABRA4, TRIM72, TMPRSS3, CAPSL, LRRC15, LHX9, CADPS, DNAH11, CEACAM6, UGT1A6, PLAC1, TMEM63C, EPHA8, SYT13, TNNI1, F2, TPSG1, CST5, PBK, LCN2, RPL3L, RPS4Y1, SERPINC1, HAPLN1, SBSN, ESRP1, TEX19, CAMK2N2, SYT4, SERPINA11, ACTL8, ACAN, KLK14, LMO1, NBPF4, NKX3-2, B4GALNT2, IGFALS, MAGEA10, GATA5, CDH7, KIF1A, SLC26A9, SYTL5, GPR26, PAGE2B, LRRC14B, EPO, SPRR1B, SCGB1D2, PITX1, HAS1, VIL1, KIF18B, AGR2, PTPRN, NMU, MAGEC2, UHRF1, KRT6A, CYP2A6, GABRA2, NELL1, SLC30A2, UMODL1, BARX1, FUT6, CSAG1, CEL, PAX2, ZPLD1, CALCA, OPCML, POU3F2, CBLC, MSLN, KISS1R, DMP1, CKM, KDF1, GNGT1, GRM4, IYD, CYP2J2, NTSR2, MYO18B, SERPINA6, MAGEA6, ORM2, CHGA, NKAIN1, MUC2, PPP2R2C, CXCL10, WT1, MYADML2, SCGB2A1, LHFPL5, PRSS1, SYT5, ECEL1, SERPINB3, CXCL9, CLEC4E, ITGB6, S100A9, PRMT8, EDN2, GNG3, S100A7A, ALOX15B, MAEL, PEX5L, MYLK2, CCDC154, JAKMIP1, UBE2C, GLDC, IFITM5, COL10A1, GNG13, KLK2, PAGE2, UNC13A, TFF1, TMEM179, CAPN9, LALBA, ZNF804B, CACNG6, KIAA0319, MSMB, CRISP3, GAL3ST2, COL9A1, CYP24A1, GDNF, GJB1, HOXB13, ARX, SLITRK1, SIM1, SLC5A5, TPSD1, LHX2, SFTPB, CACNG4, CHRNA9, GAD1, PPP1R27, NXPH1, CMKLR2, IBSP, CDK5R2, CLDN3, CHRNA6, GHRH, CLDN6, LMOD2, CCL18, TTC6, OLIG1, C1orf116, CPB1, TNNT1, ADCYAP1, GLYATL2, BPIFA1, HMX2, CACNA1B, MUC21, RHOV, SERPINA12, CSRP3, ZNF695, SLC27A2, SCGB1A1, MKRN3, GP2, TNFRSF9, RRM2, CLDN8, HOXC11, HCN4, SCG2, RDM1, SERPINB4, DLX2, AP1M2, INSM1, SCN1A, TRPM5, PAX7, ADAMTS14, CXCL11, BIK, KCNQ2, CASQ1, HS3ST6, CCL11, CPLX2, MAGEA12, SULT1C2, HTR3A, FCGR3B, IQGAP3, FADS6, CREB3L3, HOXC12, PGC, NDST4, OPRD1, TRH, POU4F1, CSN2, FGA, KNG1, NKX2-2, MUC5AC, CST9, AMER3, APOA1, SLC30A8, C1orf105, RAB25, KRT1, ULBP1, XKR7, GC, RTL1, NPW, SEZ6L, FUT3, ABCC12, CDC20, TMEM132E, MAGEA3, SYNPO2L, TRPA1, CEACAM7, WNT7B, KRT75, MT1H, PDIA2, IDO1, TBC1D3B, CEACAM5, UGT2B17, CLPSL1, AARD, SCGB1D4, FOXL2NB, MYBPC1, KLK11, CPNE7, DQX1, KRT15, HS6ST3, LRTM2, LAD1, SHH, WDR38, ATP1A3, SPDYC, BPIFA2, FOXA1, CIMIP5, MAGEA11, KRT31, RHBG, CIMIP1, DDC, GGT6, EMX1, VTCN1, TMEM151A, ASCL1, MISP, CST4, GABRA5, ADH7, GRM8, F7, CCL7, MYT1, USH1C, SLC5A1, ARMC3, HOXC13, KIRREL2, TTR, MUC19, STMND1, NCAN, CA9, CALML5, PCSK1N, COL11A1, ISG15, SORCS3, RALYL, CCL20, FGG, SLC1A6, KCNF1, ALPK2, PNMT, FN1, CYP2A13, CYP2B6, TUBA3C, DPYSL5, GDPD2, PCSK1, FABP6, AADAC, ZDHHC22, IL20, SPRR1A, MMP12, BPIFB2, CSN3, PIP, SLC6A4, CDH1, TUBA3E, MAGEC1, VSTM2A, TCL1B, PLA2G2A, MYOT, HS3ST5, FOXJ1, TNR, EREG, ENO3, FCRLB, OBP2B, NPTX2, HMGCS2, CTNNA2, CACNA1S, VGF, SPP1, MYL1, EGF, PAEP, PXDNL, PAGE1, ZG16B, KLHL41, SCGB2A2, IGFL1, TNFRSF18, RTBDN, CWH43, COL2A1, TRIM54, CD1A, GATA4, AQP5, EPYC, PCDH10, KIF12, CAPN13, PLA2G2D, ACTN2, AMTN, IGFL3, TOX3, TFAP2B, STAR, ESM1, MS4A8, ATP2A1, ABCA12, MCIDAS, CHRNA1, CA10, GAGE2A, TRPV6, CCKBR, VMO1, PRAME, CTSE, TMEM215, CYP2A7, LBP, FAM135B, CLEC4D, MYOZ1, SLC5A8, KLHL1, LRRC31, GJB2, AQP9, IGF2BP1, RAD21L1, SFTPA2, TUBA3D, CAMP, PAH, HAGHL, KRT16, FIBCD1, SOX2, GNAT3, POTEC, SERPINE1, PVALB, MMP3, ATP6V0D2, CD177, CAMSAP3, NEB, DMRTC2, KREMEN2, NOTUM, KRT13, SEZ6, TH, GJB6, C8B, NEUROD4, NLRP5, MAGEA4, SOX11, PGLYRP4, CHGB, KIF20A, FGF5, BEX1, TCF24, ALB, CNGA2, CACNG1, CRYBA2, CDSN, ACTL6B, TMPRSS4, PAX1

Column: mmc2.xlsx-Table_S43-Basal
Genes (576): GFRA1, MEPE, TTC6, ARHGAP36, SLC6A14, SCGB2A2, ACSM5, CGA, RNF183, TFF3, ODAM, SFRP1, PENK, GLYAT, TUBA3E, CACNG1, ANGPTL7, ZSCAN4, CLVS2, ALB, AFF3, AK5, C10orf71, CAPN8, MMP17, PROK1, CAPN6, C6orf15, LEP, CLU, PIGR, MISP, FGG, TRH, TF, MPV17L, TMEM100, TUNAR, IGFBP1, TTN, NTNG1, TOX3, SPAG6, IRS4, GRIA4, TRIM54, NWD2, PDIA2, GABRB3, SULT1C3, GFAP, XIRP2, PLEKHS1, DAPL1, SEMA3E, SSTR1, CYP2A7, DDC, MGP, LRP1B, LTF, ADH7, LY6G6C, MYOC, MYOZ3, NEUROG2, CCL28, RBP4, ABCC12, BTNL9, DPP10, SCN4A, DMBT1, MGAT4C, TPRG1, GSTM5, DCDC1, PI3, PDZRN4, AR, SCGB1D2, RPS4Y1, PLA2G2A, CES4A, ROBO2, CAMK2B, KCNJ3, SCGB2A1, L1CAM, SYT4, KLK3, WDR17, HPX, ABCC8, BRINP3, BPIFB1, FLNC, HGD, C6, UPK3A, CSN1S1, PGC, DEFB132, CLEC3A, TIMP4, SORCS1, SCARA5, DKK1, LGR5, CIDEC, C8B, TTYH1, POU6F2, PADI3, CTNND2, SCUBE1, ATP1A4, IRX2, ALDH3A1, AGTR1, COL2A1, TFAP2B, UGT2B17, CLDN10, SRRM3, KRTDAP, NEK10, OXTR, IL20, AMBP, SYT1, TPSD1, DHRS9, SLC27A6, TSPAN8, HSPB6, PCDH9, TFF1, CA8, BTN1A1, KCNJ16, PEBP4, ATRNL1, SLC7A2, IP6K3, SPDEF, RHBDL3, ABHD12B, ARPP21, FLRT3, PI16, POU3F3, FGF10, UCP1, KLK13, MYO18B, ANK1, TFPI2, STC2, CNTNAP2, SLC39A2, IGDCC3, CFD, SLITRK6, VIT, KLK14, CDH19, LYPD6, CXCL14, OBP2B, ENPP3, CDH7, SLC7A3, PHF21B, SERPINA5, THRSP, CD177, CHRDL1, MAOB, ARX, PCOLCE2, PAX2, ACTA1, SCG3, CRABP1, SPRR1B, GPD1, DSG3, MYH1, PKIA, ADARB2, SCGB1A1, FRZB, SDR16C5, ATP8A2, KCNK3, MYL3, MRAP, UGT2B11, DIO3, PLIN4, CSF3, CYP4F8, KLK12, FCN2, SAA2-SAA4, ABCA8, KRT16, SPRR2A, FCGR3B, CHAD, FOSB, ATP13A5, TNNT3, ZMAT4, CASQ2, MUC6, SERPINA9, CTSE, HBB, DCX, GRIK3, BRINP2, TRABD2B, MT1A, JPH1, BNIPL, GJB6, PPP2R2C, SPHKAP, FBP2, CYP4F12, SCEL, CYP4F22, SLC13A2, STAC2, BPIFB2, CYP4X1, PLP1, HSPB7, AMPD1, PLA2G4E, SYT9, CCL18, PNMT, PPP1R1A, FLG, PLIN1, SEZ6L, EPO, SLC27A2, FOXI1, SCGB3A1, PRRG3, SPOCK3, ABRA, CYP4F11, CRYM, GDF10, PAX5, SCN7A, FOLR1, AGXT, KLHDC7A, KCNC2, CPB1, MS4A1, RANBP3L, IRX1, ALOX15B, ADH1C, ARC, ADAMTS19, SLCO1A2, KLK5, ITIH6, TNMD, DCDC2, MSX2, ALDH1L1, MLPH, PRG4, SERPINA11, IRX4, MYOZ2, FAM9C, GPR12, PRSS35, HS3ST4, STMND1, MYBPC1, KLK11, CXCL17, IL13RA2, SOX2, SIM1, AQP7, TMEM132C, HS6ST3, TTC36, IGSF1, APOB, UGT2B15, LONRF2, DNAJC22, FOXA1, LGALS7B, CLGN, CITED1, NPY5R, WIF1, SLITRK1, CIDEA, GHRH, ADAMTS15, FBXO40, G0S2, LRRN3, SLC4A4, MAPK8IP2, RET, ART4, PPP1R1B, NLRP5, SHISA2, SCD, FHL1, C6orf141, PI15, CYP26A1, FABP7, ZG16B, FAT3, PLIN5, CAPN13, MYF6, KRT13, CFTR, DNER, CLCA2, EMILIN3, LALBA, PEG3, AGR3, SHISA9, HEPACAM, C7, XDH, F7, ASB11, ACMSD, BNC1, CEACAM5, UGT3A2, GLRA3, SLC19A3, AGR2, EDN3, CA4, NR0B1, EFNB3, PTPRZ1, FSIP1, CD300LG, SPTSSB, LRP2, HEPACAM2, HPGD, SIGLEC15, LRRC26, MYPN, CA3, SLC44A4, NXPH1, DLX2, LBP, ZBTB16, UGT2B28, CEACAM6, KLHL30, SPMIP5, FUT6, CD36, KRT6A, CP, IYD, CHST9, LHCGR, SOWAHA, CALML3, NPY2R, EPHA7, DRD1, MLXIPL, NRAP, OGN, LGALS12, PGLYRP2, GPX2, COL4A6, SLC25A48, AKR1C2, LRG1, PVALB, KLK2, ACVR1C, MS4A8, AMTN, CADM3, WNK4, RORB, PNLIPRP3, LRRN4CL, LSAMP, CES1, HAO2, PIP, AQP4, GSTA1, NTS, SLC26A3, MALRD1, ADH1B, CKB, SPX, NDP, GABRA2, DSG1, AKR1B15, SHISA3, TPSAB1, NOVA1, PRR15, CST9, SLC5A8, CUX2, PCSK2, FGFBP2, PTPRT, SGCG, PGR, SYTL5, CCL21, DNAJC12, TPSB2, GJB1, GRPR, LPL, CSN3, SMR3B, CLSTN2, MMP7, RIMS4, HP, DLX1, GPR88, LACRT, KRT5, CDH12, NPY1R, MLC1, FDCSP, BMP3, FGB, BMP7, ARHGAP40, GREB1, SLC9A2, BMP5, AADAC, PLCXD3, KCNIP2, MAPT, TMPRSS6, NOS1, HABP2, GP2, RAB6C, CYP4Z1, APOD, CYP2A6, SCN1A, GDF15, SFTPB, OLFM4, DEFB1, TMPRSS4, CSN2, ADAMTS16, TAT, CALML5, TRIM55, ANKFN1, ACTG2, CBLN2, SLIT1, SERHL2, FGL1, RBM24, SERPINA6, KCNA1, C4BPA, ATP12A, GPM6A, SCGN, BCHE, BEX1, KNDC1, FLG2, DLK1, PIK3C2G, SYNPO2L, CA6, FABP4, CACNG4, UGT2B4, HSD3B1, HBA2, SLC5A7, ADIPOQ, EEF1A2, SMYD1, VSTM2A, TMEM213, ANKRD30A, TRDN, FAM3D, EGF, MPPED1, SCUBE2, KRT6C, CTTNBP2, LRRC31, HPD, AKR1B10, LIPF, DCD, AKR7A3, GATA3, TMPRSS11E, HMGCS2, RLN2, B4GALNT2, SLC6A2, FGA, MIA, MAGEB17, CMYA5, LCN2, ELOVL2, CCNO, WFDC2, DES, MYL7, COL6A6, SFTPA2, SPINK8, CLIC6, BCAS1, AQP5, TAC1, HUNK, GPIHBP1, SLC7A10, SLC7A4, NTRK2, CASQ1, CYP1A1, ARMC3, MYOM2, C14orf180, COL17A1, CSMD1, DEGS2, SMTNL2, ERBB4
